Paper: PMC12075092
Gene lists read by software from the paper's tables and supplementary files (Rummagene). Names were converted to human gene symbols, whatever the organism studied; row order is not kept.

Column: HBM-46-e70220.nxml-TABLE_1-Gene_associated_with_suicide_attempt
Genes (9): BTN3A2 DCC H1-5 H2AC14 H2BC13 H2BC15 H4C13 OR2B2 PPP4R1
